Paper: PMC3582174
Source: Rummagene, which extracts columns of genes from supplementary tables. Genes are given as human symbols even where the study used another organism, and not in the table's order.

Column: v1.xml-Table_1-Disease
Genes (5): ATXN10, CNBP, DMPK, JPH3, TWNK
